Paper: PMC8945623
Gene lists read by software from the paper's tables and supplementary files (Rummagene). Names were converted to human gene symbols, whatever the organism studied; row order is not kept.

Column: advancesADV2020003955-suppl2.xlsx-Sheet1-Unnamed_8
Caption: Click here for additional data file
Genes (9): GZMH, CD8A, GZMB, PRF1, KLRD1, GNLY, KLRB1, NKG7, CD8B
